Paper: PMC12081665 (part 6 of 7)
Source: Rummagene, which extracts columns of genes from supplementary tables. Genes are given as human symbols even where the study used another organism, and not in the table's order.

Column: 44321_2025_221_MOESM5_ESM.xlsx-Down_NT_vs_GFP-Ensembl_Gene_ID
Genes (779): AASS, ABAT, ABCG4, ABHD12B, ABLIM2, ABTB1, ACACB, ACTR3B, ADAMTS15, ADAMTS17, ADAMTS7, ADCY5, ADGRA2, AFF2, AGPAT4, AHDC1, AIMP2, AKT3, ALDH1A2, ALDH1B1, ALDH6A1, ALKBH7, AMER1, AMH, AMOT, AMOTL2, AMPH, ANKRD1, ANKRD13D, ANTXR1, ANXA1, APCDD1, APH1B, ARFGAP2, ARG2, ARHGAP22, ARHGAP33, ARHGEF10L, ARHGEF19, ARHGEF25, ARHGEF40, ARHGEF9, ARID5B, ARL15, ARMCX2, ARMH4, ARNT2, ARPIN, ASAP2, ASF1A, ASPM, ATAD2, AXIN2, B4GALNT1, B4GALNT4, BAIAP2L1, BASP1, BCAM, BCAS3, BCHE, BCKDHB, BEND7, BICDL2, BMAL1, BMERB1, BMF, BRD3, BRSK1, BTF3L4, BTNL9, BUB1B, C12orf76, C21orf58, C2CD4C, C5, C6orf89, CA12, CA2, CACHD1, CACNA1C, CACNA1G, CAMK2G, CAMK2N1, CAV1, CAV2, CBX4, CCDC102A, CCDC106, CCDC146, CCDC186, CCDC77, CCDC9, CCNB2, CCNF, CD207, CD37, CDC42EP1, CDCA4, CDCA7, CDH10, CDH4, CDHR5, CDK2, CDK2AP2, CELF5, CELSR1, CELSR2, CENPF, CEP112, CEP20, CERCAM, CERK, CETN3, CFHR3, CGNL1, CHAMP1, CHCHD10, CHD6, CHML, CHRNA10, CHST2, CKAP2L, CKAP4, CLCN4, CLIP3, CLMN, CLYBL, CNN2, CNTN1, CNTRL, COA4, COL3A1, COL4A5, COL4A6, COL5A1, COL5A2, COLQ, CORO2B, CORO6, CPAP, CPE, CRHR1, CRIP2, CTDSP1, CTDSP2, CTDSPL, CUX2, CYLD, CYP26A1, CYP39A1, CYS1, CYTH2, DAB2IP, DACH2, DAPK2, DBN1, DCST1, DDIT4L, DDX60, DENND11, DEPP1, DGAT2, DGKA, DHTKD1, DIAPH3, DIO2, DIPK1B, DIRAS1, DKK3, DMD, DMRTA2, DNAAF3, DNAJB5, DNM1, DNMT3A, DOCK1, DOCK4, DOCK9, DOLPP1, DPF3, DPH2, DPH6, DPYSL2, DPYSL5, DYNC2I2, E2F7, EBF1, EBF3, EBF4, EBPL, EDA2R, EDIL3, EFEMP1, EGFLAM, EGFR, EHBP1, EIF4B, ELFN1, ELP4, EMILIN3, ENC1, ENTREP2, EPHA3, EPHA4, ETAA1, EVI5L, EXOSC5, EXT1, EXTL1, EYA1, F3, FAH, FAM110B, FAM120A, FAM135A, FAM171A1, FAM199X, FAM43B, FARSB, FBLN2, FBXL16, FBXL7, FBXL8, FBXO24, FDXACB1, FDXR, FECH, FGF13, FGFR3, FMNL1, FOXC1, FOXD2, FOXE1, FOXL1, FOXN4, FOXP4, FRAT1, FREM2, FSD1, FSTL1, FYN, FZD2, FZD7, GABBR1, GABRB3, GABRD, GALE, GALNT12, GAMT, GAS1, GATA3, GATA5, GBX1, GFRA2, GIN1, GLI1, GLIS1, GNG2, GNG7, GPC1, GPC3, GPC6, GPR153, GPR162, GPR63, GPRIN3, GPT, GRB10, GRIN2C, GRK6, GTPBP6, GUCY1B1, GVQW3, GYS1, H1-10, H6PD, HACL1, HAUS7, HBE1, HCN4, HDAC4, HEBP1, HEMK2, HEY1, HHIP, HLTF, HLX, HMBS, HMG20B, HNRNPH2, HOXA10, HOXA13, HOXA2, HOXA5, HOXA6, HOXA9, HOXB2, HOXB3, HOXB5, HOXB6, HOXB7, HOXC11, HOXC4, HOXC6, HOXC8, HOXC9, HPCAL4, HSPG2, HTRA1, HYAL2, HYAL3, HYKK, ID3, IGSF3, IL13RA2, IL17RD, INHBB, INPP5D, INPP5J, INPPL1, INSYN1, IRF1, IRF8, IRS4, ISOC2, ITGA7, ITGA8, IVD, IVNS1ABP, JAG1, JAKMIP2, JAZF1, JUP, KANK2, KAT6B, KCNAB2, KCNQ1, KCNS3, KCNT2, KCTD21, KEL, KIAA1614, KIAA1958, KIF12, KIF20A, KIF5A, KLC4, KLF12, KLF16, KLHL25, KLHL29, KLLN, KMT5B, KMT5C, KNDC1, KREMEN1, KYAT3, LAG3, LAMA5, LAMB2, LAMC3, LARGE2, LDLRAD4, LGALS3BP, LGR5, LIMD2, LIN7A, LIPE, LMO7, LNP1, LPCAT1, LPCAT4, LRCH4, LRFN1, LRP1, LRP4, LRRC17, LSAMP, LTB4R, LVRN, LYPD1, LYPD6, LZTS1, MACROH2A2, MAP2, MAPK15, MAPK4, MARCHF1, MATN2, MBD5, MBNL2, MBNL3, MBOAT2, MDFIC, MEGF6, MEOX1, METAP1D, MEX3A, MEX3D, MFAP2, MFSD2A, MGAT3, MGAT5B, MID1, MIMS2, MITF, MLXIPL, MMD, MMP11, MMP15, MMUT, MN1, MNX1, MOXD1, MPHOSPH9, MPP2, MPP3, MPPED1, MPST, MPV17L2, MSRB3, MSX1, MSX2, MTRR, MXD4, MYADM, MYC, MYO5C, NAB1, NACC2, NAP1L2, NAPSA, NAT14, NCAM2, NCAPD2, NCAPD3, NCDN, NDE1, NDNF, NDRG2, NECAB2, NECAB3, NEDD4, NEIL1, NEIL2, NEURL1B, NFATC4, NFIA, NFIL3, NFKBIA, NIBAN1, NIBAN2, NICN1, NID2, NIPAL3, NIPSNAP1, NKX6-1, NLGN1, NLGN2, NMNAT2, NOTCH3, NPHP4, NPTX1, NRBP2, NRG4, NRIP2, NRM, NRP1, NSG1, NTNG1, NUAK1, NUDT16, NUDT6, NUTM2A, NUTM2B, NUTM2D, ODAD3, OPN3, OSBPL5, OTX1, PABIR3, PABPC4L, PACSIN3, PAK3, PAK5, PALM3, PANX2, PBX1, PCBP3, PCDH18, PCDH19, PCDH9, PCLO, PCOLCE, PCSK4, PCYOX1L, PCYT1B, PDCD4, PDE9A, PDIA2, PDK2, PDLIM1, PEX39, PFAS, PFN2, PGGHG, PHF19, PI15, PI4K2A, PIANP, PIAS3, PIF1, PIR, PITPNM1, PITPNM3, PKDCC, PKIA, PKNOX2, PLCB3, PLEKHO1, PLXDC2, PLXNA2, PLXNA4, PLXNB1, PLXNB2, PMEPA1, PMFBP1, PNRC1, PODXL, POGLUT3, POLR1G, PPFIA2, PPM1D, PPP1R13L, PPP2R5D, PPP4R4, PRDM16, PRKCZ, PRKD1, PROB1, PROZ, PRR11, PRSS12, PRSS27, PRTFDC1, PRTG, PSIP1, PTGFR, PTK6, PTMS, PTPN18, PTPN3, PTPRD, PTPRN2, PTPRZ1, PWWP3A, PYCR3, PZP, RAB40B, RAD23A, RALGPS1, RALGPS2, RAMP1, RANBP17, RAPGEF2, RAPGEF5, RARB, RASA2, RBMS3, RCCD1, RECK, REEP6, RFX5, RGMA, RGS12, RGS17, RHBDF2, RHBDL3, RHOBTB1, RIBC2, RMI2, RNF208, RNF5, ROR2, RPP40, RPS6KA2, RTL6, RTN1, RTN2, RUMY1, RUMY2, RUMY4, RUVBL1, RXRA, SACK1B, SALL1, SALL2, SAMD13, SBSPON, SCARA3, SCD5, SCN4A, SDK2, SEMA4C, SERPINH1, SERTAD4, SESN3, SETD1B, SFXN2, SGPP2, SH2D3A, SH3D19, SH3PXD2B, SHISA2, SHISA8, SHOX2, SHROOM1, SIPA1L2, SKA2, SLC13A3, SLC16A9, SLC1A1, SLC25A21, SLC29A4, SLC2A10, SLC2A4, SLC2A4RG, SLC43A2, SLC44A2, SLC5A12, SLC5A9, SLC6A16, SLC6A9, SLC9A5, SMAD6, SMARCA1, SMG6, SMPX, SNAI2, SORBS1, SOX18, SOX21, SOX4, SOX8, SOX9, SP4, SPATA24, SPEG, SPOCK3, SRPK3, SSBP2, SSBP3, ST3GAL3, ST6GAL1, ST6GALNAC3, ST6GALNAC4, STAC, STAC2, STAC3, STAP2, STEAP3, STMN1, STON1, STX1B, STYX, SUFU, SULF1, SULF2, SULT1A1, SUN2, SYDE1, SYNDIG1, SYNGR2, SYNGR3, SYPL2, SYT1, SYT6, TBC1D17, TBC1D31, TBC1D5, TBL1X, TBXA2R, TCF12, TCF19, TCF4, TCF7L2, TCIM, TEAD2, TENM1, TENM3, TESMIN, TFDP2, TFPI, TGFB1I1, TGFBR1, THBS4, THSD4, THSD7A, TICRR, TIMP2, TIMP3, TIPE1, TLE2, TM7SF2, TMA16, TMEM164, TMEM177, TMEM200C, TMEM37, TMEM47, TMEM63C, TMOD1, TMPRSS6, TOM1L2, TOP2A, TOX, TP53I11, TP73, TPM4, TRABD2B, TRERF1, TREX1, TRIM14, TRIM45, TRIM46, TRIQK, TRPC3, TSHZ2, TSHZ3, TSLP, TSPAN18, TST, TTC39B, TUBB4A, TUBB6, UBALD2, UBQLN4, ULK1, UNC119, UNC119B, UNC5B, UNC5CL, UNCX, UNG, USP11, VAV2, VAX2, VIPR1, VMAC, VSTM2L, VWDE, WIPF1, WNT2B, WNT3A, WWC3, XCL1, XPC, XPO5, XYLT1, ZBTB46, ZBTB8B, ZC3H12B, ZCCHC24, ZFHX4, ZFPM1, ZFPM2, ZMYND19, ZNF33B, ZNF362, ZNF467, ZNF469, ZNF507, ZNF512B, ZNF618, ZNF703, ZNF771, ZNF784, ZRANB3, ZSWIM4

Column: 44321_2025_221_MOESM5_ESM.xlsx-Down_NT_vs_GFP-Gene_name
Genes (783): AASS, ABAT, ABCG4, ABHD12B, ABLIM2, ABTB1, ACACB, ACTR3B, ADAMTS15, ADAMTS17, ADAMTS7, ADCY5, ADGRA2, AFF2, AGPAT4, AHDC1, AIMP2, AKT3, ALDH1A2, ALDH1B1, ALDH6A1, ALKBH7, AMER1, AMH, AMOT, AMOTL2, AMPH, ANKRD1, ANKRD13D, ANTXR1, ANXA1, APCDD1, APH1B, ARFGAP2, ARG2, ARHGAP22, ARHGAP33, ARHGEF10L, ARHGEF19, ARHGEF25, ARHGEF40, ARHGEF9, ARID5B, ARL15, ARMCX2, ARMH4, ARNT2, ASAP2, ASF1A, ASPM, ATAD2, AXIN2, B4GALNT1, B4GALNT4, BAIAP2L1, BASP1, BCAM, BCAS3, BCHE, BCKDHB, BEND7, BICDL2, BMAL1, BMERB1, BMF, BRD3, BRSK1, BTF3L4, BTNL9, BUB1B, C12orf76, C21orf58, C2CD4C, C2orf81, C5, C6orf89, CA12, CA2, CACHD1, CACNA1C, CACNA1G, CAMK2G, CAMK2N1, CAV1, CAV2, CBX4, CCDC102A, CCDC106, CCDC146, CCDC186, CCDC77, CCDC9, CCNB2, CCNF, CD207, CD37, CDC42EP1, CDCA4, CDCA7, CDH10, CDH4, CDHR5, CDK2, CDK2AP2, CELF5, CELSR1, CELSR2, CENPF, CEP112, CEP20, CERCAM, CERK, CETN3, CFHR3, CGNL1, CHAMP1, CHCHD10, CHD6, CHML, CHRNA10, CHST2, CKAP2L, CKAP4, CLCN4, CLIP3, CLMN, CLYBL, CNN2, CNTN1, CNTRL, COA4, COL3A1, COL4A5, COL4A6, COL5A1, COL5A2, COLQ, CORO2B, CORO6, CPAP, CPE, CRHR1, CRIP2, CTDSP1, CTDSP2, CTDSPL, CUX2, CYLD, CYP26A1, CYP39A1, CYS1, CYTH2, DAB2IP, DACH1, DACH2, DAPK2, DBN1, DCST1, DDIT4L, DDX60, DENND11, DEPP1, DGAT2, DGKA, DHRS11, DHTKD1, DIAPH3, DIO2, DIPK1B, DIRAS1, DKK3, DMD, DMRTA2, DNAAF3, DNAJB5, DNM1, DNMT3A, DOCK1, DOCK4, DOCK9, DOLPP1, DPF3, DPH2, DPH6, DPYSL2, DPYSL5, DYNC2I2, E2F7, EBF1, EBF3, EBF4, EBPL, EDA2R, EDIL3, EFEMP1, EGFLAM, EGFR, EHBP1, EIF4B, ELFN1, ELP4, EMILIN3, ENC1, ENTREP2, EPHA3, EPHA4, ETAA1, EVI5L, EXOSC5, EXT1, EXTL1, EYA1, F3, FAH, FAM110B, FAM120A, FAM135A, FAM171A1, FAM199X, FAM43B, FARSB, FBLN2, FBXL16, FBXL7, FBXL8, FBXO24, FDXACB1, FDXR, FECH, FGF13, FGFR3, FMNL1, FOXC1, FOXD2, FOXE1, FOXL1, FOXN4, FOXP4, FRAT1, FREM2, FSD1, FSTL1, FYN, FZD2, FZD7, GABBR1, GABRB3, GABRD, GALE, GALNT12, GAMT, GAS1, GATA3, GATA5, GBX1, GFRA2, GIN1, GLI1, GLIS1, GNG2, GNG7, GPC1, GPC3, GPC6, GPR153, GPR162, GPR63, GPRIN3, GPT, GRB10, GRIN2C, GRK6, GTPBP6, GUCY1B1, GYS1, H1-10, H6PD, HACL1, HAUS7, HBE1, HCN4, HDAC4, HEBP1, HEMK2, HEY1, HHIP, HLTF, HLX, HMBS, HMG20B, HNRNPH2, HOXA10, HOXA13, HOXA2, HOXA5, HOXA6, HOXA9, HOXB2, HOXB3, HOXB5, HOXB6, HOXB7, HOXC11, HOXC4, HOXC6, HOXC8, HOXC9, HPCAL4, HSPG2, HTRA1, HYAL2, HYAL3, HYKK, ID3, IGSF3, IL13RA2, IL17RD, INHBB, INPP5D, INPP5J, INPPL1, INSYN1, IRF1, IRF8, IRS4, ISOC2, ITGA7, ITGA8, IVD, IVNS1ABP, JAG1, JAKMIP2, JAZF1, JUP, KANK2, KAT6B, KCNAB2, KCNQ1, KCNS3, KCNT2, KCTD21, KEL, KIAA1614, KIAA1958, KIF12, KIF20A, KIF5A, KLC4, KLF12, KLF16, KLHL25, KLHL29, KLLN, KMT5B, KMT5C, KNDC1, KREMEN1, KYAT3, LAG3, LAMA5, LAMB2, LAMC3, LARGE2, LDLRAD4, LGALS3BP, LGR5, LHX1, LIMD2, LIN7A, LIPE, LMO7, LNP1, LPCAT1, LPCAT4, LRCH4, LRFN1, LRP1, LRP4, LRRC17, LSAMP, LTB4R, LVRN, LYPD1, LYPD6, LZTS1, MACROH2A2, MAP2, MAPK15, MAPK4, MARCHF1, MARCKS, MATN2, MBD5, MBNL2, MBNL3, MBOAT2, MDFIC, MEGF6, MEOX1, METAP1D, MEX3A, MEX3D, MFAP2, MFSD2A, MGAT3, MGAT5B, MID1, MIMS2, MITF, MLXIPL, MMD, MMP11, MMP15, MMUT, MN1, MNX1, MOXD1, MPHOSPH9, MPP2, MPP3, MPPED1, MPST, MPV17L2, MSRB3, MSX1, MSX2, MTRR, MXD4, MYADM, MYC, MYO5C, NAB1, NACC2, NAP1L2, NAPSA, NAT14, NCAM2, NCAPD2, NCAPD3, NCDN, NDE1, NDNF, NDRG2, NECAB2, NECAB3, NEDD4, NEIL1, NEIL2, NEURL1B, NFATC4, NFIA, NFIL3, NFKBIA, NIBAN1, NIBAN2, NICN1, NID2, NIPAL3, NIPSNAP1, NKX6-1, NLGN1, NLGN2, NMNAT2, NOTCH3, NPHP4, NPTX1, NRBP2, NRG4, NRIP2, NRM, NRP1, NSG1, NTNG1, NUAK1, NUDT16, NUDT6, NUTM2A, NUTM2B, NUTM2D, ODAD3, OPN3, OSBPL5, OTX1, PABIR3, PABPC4L, PACSIN3, PAK3, PAK5, PALM3, PANX2, PBX1, PCBP3, PCDH18, PCDH19, PCDH9, PCLO, PCOLCE, PCSK4, PCYOX1L, PCYT1B, PDCD4, PDE9A, PDIA2, PDK2, PDLIM1, PEX39, PFAS, PFN2, PGGHG, PHF19, PI15, PI4K2A, PIANP, PIAS3, PIF1, PIR, PITPNM1, PITPNM3, PKDCC, PKIA, PKNOX2, PLCB3, PLEKHO1, PLXDC2, PLXNA2, PLXNA4, PLXNB1, PLXNB2, PMEPA1, PMFBP1, PNRC1, PODXL, POGLUT3, POLR1G, PPFIA2, PPM1D, PPP1R13L, PPP2R5D, PPP4R4, PRDM16, PRICKLE4, PRKCZ, PRKD1, PROB1, PROZ, PRR11, PRSS12, PRSS27, PRTFDC1, PRTG, PSIP1, PTGFR, PTK6, PTMS, PTPN18, PTPN3, PTPRD, PTPRN2, PTPRZ1, PYCR3, PZP, RAB40B, RAD23A, RALGPS1, RALGPS2, RAMP1, RANBP17, RAPGEF2, RAPGEF5, RARB, RASA2, RBMS3, RCCD1, RECK, REEP6, RFX5, RGMA, RGS12, RGS17, RHBDF2, RHBDL3, RHOBTB1, RIBC2, RMI2, RNF208, RNF5, ROR2, RPP40, RPS6KA2, RTL6, RTN1, RTN2, RUMY1, RUMY2, RUMY4, RUVBL1, RXRA, SACK1B, SALL1, SALL2, SAMD13, SBSPON, SCARA3, SCD5, SCN4A, SDK2, SEMA4C, SERPINH1, SERTAD4, SESN3, SETD1B, SFXN2, SGPP2, SH2D3A, SH3D19, SH3PXD2B, SHISA2, SHISA8, SHOX2, SHROOM1, SIPA1L2, SKA2, SLC13A3, SLC16A9, SLC1A1, SLC25A21, SLC29A4, SLC2A10, SLC2A4, SLC2A4RG, SLC43A2, SLC44A2, SLC5A12, SLC5A9, SLC6A16, SLC6A9, SLC9A5, SMAD6, SMARCA1, SMG6, SMPX, SNAI2, SORBS1, SOX18, SOX21, SOX4, SOX8, SOX9, SP4, SPATA24, SPEG, SPOCK3, SRGAP2, SRPK3, SSBP2, SSBP3, ST3GAL3, ST6GAL1, ST6GALNAC3, ST6GALNAC4, STAC, STAC2, STAC3, STAP2, STEAP3, STMN1, STON1, STX1B, STYX, SUFU, SULF1, SULF2, SULT1A1, SUN2, SYDE1, SYNDIG1, SYNGR2, SYNGR3, SYPL2, SYT1, SYT6, TBC1D17, TBC1D31, TBC1D5, TBL1X, TBXA2R, TCF12, TCF19, TCF4, TCF7L2, TCIM, TEAD2, TENM1, TENM3, TESMIN, TFDP2, TFPI, TGFB1I1, TGFBR1, THBS4, THSD4, THSD7A, TICRR, TIMP2, TIMP3, TIPE1, TLE2, TM7SF2, TMA16, TMEM164, TMEM177, TMEM200C, TMEM37, TMEM47, TMEM63C, TMOD1, TMPRSS6, TOM1L2, TOP2A, TOX, TP53I11, TP73, TPM4, TRABD2B, TRERF1, TREX1, TRIM14, TRIM45, TRIM46, TRIQK, TRPC3, TSHZ2, TSHZ3, TSLP, TSPAN18, TST, TTC39B, TUBB4A, TUBB6, UBALD2, UBQLN4, ULK1, UNC119, UNC119B, UNC5B, UNC5CL, UNCX, UNG, USP11, VAV2, VAX2, VIPR1, VMAC, VSTM2L, VWDE, WIPF1, WNT2B, WNT3A, WWC3, XCL1, XPC, XPO5, XYLT1, ZBTB46, ZBTB8B, ZC3H12B, ZCCHC24, ZFHX4, ZFPM1, ZFPM2, ZMYND19, ZNF33B, ZNF362, ZNF467, ZNF469, ZNF507, ZNF512B, ZNF618, ZNF703, ZNF771, ZNF784, ZRANB3, ZSWIM4

Column: 44321_2025_221_MOESM5_ESM.xlsx-Up_NT_vs_GFP-Ensembl_Gene_ID
Genes (1731): ABCA10, ABCA5, ABCA6, ABCA9, ABCB1, ABCC1, ABCC11, ABCG2, ABHD12, ABHD15, ABHD18, ABHD3, ABHD4, ABHD6, ABRACL, ABTB2, ACAP3, ACAT2, ACBD5, ACHE, ACOX1, ACSBG1, ACSL1, ACTA1, ACTN2, ACTRT3, ACVR1C, ADAMTS8, ADAMTSL4, ADCY9, ADGRE5, ADGRG1, ADGRG6, ADM, ADPRM, ADRA2A, ADRB1, AFAP1L1, AGTR1, AHR, AIF1L, AIFM2, AK4, AK5, AKAP13, AKR1A1, AKR1C2, ALCAM, ALDH3A1, ALKBH5, ALOX12, ALOXE3, ALX4, AMPD3, ANG, ANGPTL1, ANGPTL2, ANKHD1, ANKRD12, ANKRD18B, ANKRD36, ANKRD36C, ANKRD61, ANKS1B, ANO5, ANTXR2, ANXA11, ANXA3, AP1M2, AP1S2, AP2A2, AP4M1, AP5Z1, APBA1, APBB3, APH1A, APLN, APOBR, APOC1, APOL2, APOOL, AQP3, ARC, ARFGEF3, ARHGAP20, ARHGAP29, ARHGEF28, ARHGEF6, ARID3C, ARL5C, ARMC5, ARPC1B, ARRB1, ARRDC2, ASAH1, ASB6, ASCL4, ASIC1, ASPNAT, ATF5, ATG16L2, ATM, ATOH1, ATOSA, ATP10D, ATP1A3, ATP2A1, ATP2B1, ATP5MF-PTCD1, ATP6V0A1, ATP6V0C, ATP6V0D1, ATP6V1B2, ATP6V1C1, ATP6V1D, ATP6V1F, ATP6V1H, ATP7A, ATPAF2, AVPI1, B3GALNT2, B3GAT2, B3GNT2, BAAT, BACE2, BACH1, BAG1, BARHL2, BARX2, BATF3, BAZ1A, BBOF1, BBS9, BCAN, BCL11A, BCL2, BEND6, BEST3, BEST4, BEX2, BHLHE40, BHLHE41, BICDL1, BIK, BLK, BLOC1S3, BLVRB, BMP2K, BMP6, BMP7, BMP8B, BNC2, BNIP3, BNIP3L, BOC, BORCS6, BRI3, BSG, BSN, BTBD19, C11orf96, C12orf57, C16orf96, C1QL2, C1QTNF9B, C20orf96, C2CD4A, C3orf70, C4A, C4orf46, C8G, C8orf82, C9orf43, CA13, CABIN1, CABLES1, CABP1, CACNA1B, CALB2, CALCB, CALCR, CALD1, CALML6, CALR, CAMK1D, CAMK2B, CAMK2D, CAMKK1, CAMLG, CAMSAP2, CARD19, CARD9, CARMIL2, CARMIL3, CARNMT1, CASKIN2, CAST, CAVIN1, CAVIN4, CBFA2T3, CCDC116, CCDC148, CCDC160, CCDC24, CCDC62, CCDC78, CCDC80, CCDC88B, CCDC88C, CCN3, CCNE2, CCNO, CCNYL1, CCR10, CCR4, CCSAP, CCSER1, CD22, CD63, CD70, CD83, CD8A, CDC14A, CDC42BPG, CDCA2, CDHR1, CDK15, CDK8, CDK9, CDKL1, CDKL2, CDKL5, CDKN1A, CDKN2B, CDKN2C, CDKN2D, CDO1, CDON, CEBPA, CEBPD, CELF2, CEMIP, CEND1, CERS1, CERS3, CERT1, CFAP210, CFAP36, CFAP54, CFAP61, CGB8, CGN, CGREF1, CH25H, CHAT, CHFR, CHGA, CHKA, CHMP2B, CHPT1, CHRFAM7A, CHRM1, CHRM3, CHRM4, CHRNA7, CHST10, CHST4, CHST6, CHUK, CIART, CIMAP3, CIPC, CISH, CKM, CLCN2, CLCN5, CLDN1, CLDN6, CLIC3, CLIC5, CLIP1, CLN6, CLSTN2, CMC2, CMIP, CMTM6, CNKSR2, CNKSR3, CNNM3, CNOT6L, CNPPD1, CNR1, CNTF, CNTFR, CNTN3, CNTNAP1, CNTROB, COL10A1, COL17A1, COL19A1, COL20A1, COL25A1, COL5A3, COL8A2, COLEC12, COPRS, CORO1C, COXFA4L3, CPEB1, CPEB2, CPLX1, CPM, CPN2, CPNE8, CPQ, CPSF4, CPT1A, CR1L, CR2, CRACD, CRACR2B, CREB3L2, CRY1, CRYBB2, CRYBB3, CRYM, CSDC2, CSF1, CSF3, CSKMT, CSNK2A3, CSRNP1, CSTB, CTC1, CTDP1, CTH, CTIF, CTNNAL1, CTNS, CTR9, CTSA, CTSD, CTSF, CTSL, CTSV, CTTN, CUL4A, CXCR4, CYB5D1, CYP20A1, CYP2U1, CYSTM1, CYTH3, DAB2, DACT1, DAGLB, DALRD3, DAW1, DBF4B, DBP, DCAF4L1, DCAF5, DCDC2, DCHS2, DDAH1, DDHD1, DDIT3, DDN, DDX53, DECR2, DEGS2, DENND3, DENND4B, DENND5B, DGCR6, DGKE, DGKG, DGKI, DHCR7, DHDDS, DHRS13, DHRS2, DHRS9, DIPK1A, DIPK2A, DIRAS2, DLG2, DLGAP4, DLK2, DLL3, DLL4, DMGDH, DMRTA1, DMXL1, DNAAF2, DNAH3, DNAJB9, DNAJC3, DNAJC5G, DNALI1, DNPEP, DOC2A, DOK5, DPP3, DPP4, DPYS, DR1, DSC2, DST, DTNB, DTNBP1, DTX3L, DUSP12, DUSP3, DUSP5, DUSP7, DUSP9, DXO, DYNC1LI1, DYNC2H1, DYNLT2B, DYNLT4, EBF2, ECE1, ECHDC2, ECI2, ECM1, ECPAS, EDARADD, EEPD1, EFCAB8, EFCC1, EFNA1, EFNA3, EFR3B, EGLN2, EGLN3, EGR1, EGR2, EHD1, EID3, EIF2B4, EIF4A3, ELAPOR2, ELF1, ELF4, ELMO1, ELOC, ELOVL7, ELSPBP1, EML5, EMP3, EMX1, ENDOD1, ENDOG, ENO2, ENOX1, ENTPD7, ENTREP1, EPAS1, EPCAM, EPHA10, EPHA5, EPHA6, EPHA8, EPHX4, EPOR, ERBB3, ERC2, ERFE, ERLIN1, ESR2, ESYT1, ESYT2, ETFDH, ETV4, ETV7, EVA1C, EVI5, EVX2, EXPH5, EZH2, EZR, F12, FABP3, FAM117B, FAM124A, FAM131C, FAM13C, FAM151B, FAM153A, FAM171B, FAM174B, FAM174C, FAM222A, FAM241B, FAM78A, FAM81A, FAM8A1, FANK1, FBXL13, FBXL14, FBXO10, FBXO2, FBXO25, FBXO27, FBXO31, FCRLB, FEZ1, FGD6, FGF12, FGF18, FGF22, FGF8, FGL2, FHL1, FIBCD1, FIGN, FILIP1L, FITM2, FKBP14, FKBP5, FKBP7, FLCN, FLNC, FLRT1, FLVCR1, FLYWCH1, FMO1, FMO2, FNDC10, FNIP2, FOS, FOSB, FOSL2, FOXB2, FOXD1, FOXK2, FOXL2NB, FOXN3, FOXO3, FRK, FRMD3, FRMD5, FRMD8, FRY, FSCN2, FST, FSTL3, FSTL4, FTL, FUT8, FYTTD1, FZD5, FZD8, GAB2, GABARAPL1, GABRA2, GAD1, GADD45A, GADD45B, GALNT14, GALNT18, GALNTL6, GALR2, GAP43, GARIN6, GATA2, GBE1, GCGR, GCHFR, GCLC, GCNA, GCNT2, GCNT4, GDF6, GDNF, GDPD3, GFPT1, GFRA1, GHR, GIPR, GLA, GLB1, GLDC, GLIPR2, GLRX2, GLUD1, GLUD2, GM2A, GMDS, GMEB2, GMPR, GNA13, GNA15, GNAI2, GNAO1, GNB5, GNG10, GNG12, GNG8, GNL1, GNS, GOLGA4, GOLGA6L4, GOLGA7B, GOLGA8T, GOLM1, GP6, GPAT3, GPATCH3, GPD1, GPD2, GPER1, GPNMB, GPR12, GPR137C, GPR146, GPR155, GPR157, GPR176, GPR183, GPR85, GPRASP3, GPRC5A, GPRC5C, GREB1, GRHL1, GRIA2, GRIN1, GRINA, GRK4, GSX1, GSX2, GUCY1A1, GYPC, GZF1, H1-2, H2AC13, H2AC25, H2BC11, H2BC12, H2BC18, H2BC21, H2BC26, H2BC5, H3C4, H4C16, H4C8, HACD1, HAGHL, HAPLN2, HBA1, HBA2, HBEGF, HBQ1, HDAC7, HDAC9, HDHD3, HECTD3, HERC3, HERC5, HERC6, HERPUD1, HERPUD2, HES7, HEXB, HEY2, HFE, HFM1, HIC1, HIF3A, HIRA, HJV, HLA-DOB, HLA-E, HMGXB3, HMOX1, HMOX2, HMX1, HOMER2, HOOK1, HOXC10, HPCA, HPGD, HRH1, HRH3, HS2ST1, HS3ST3B1, HS3ST5, HS6ST3, HSCB, HSD11B2, HSD17B14, HSPA2, HSPA4L, HTATIP2, HTR3A, HTR6, HTR7, HTRA2, HUS1B, ICA1L, ICAM1, ICAM5, IDI1, IER3, IFI35, IFITM10, IFRD1, IGDCC3, IGF1R, IGF2BP3, IGF2R, IGFBP3, IGFL4, IGLON5, IKZF2, IL10RA, IL12RB2, IL17D, IL23A, IL32, IL3RA, IL6R, ILDR2, ING2, INKA2, INO80C, INPP1, INPP4B, INPP5K, INSC, INSRR, IPMK, IQGAP2, IRGM, IRX5, IRX6, ISCA1, ISG15, ISG20, ISLR2, ISM1, ISM2, ISYNA1, ITGA6, ITGAV, ITPKC, ITPR1, JADE2, JAG2, JAK2, JAKMIP1, JAM2, JCHAIN, JMJD6, JMY, JPH1, JPT1, JUNB, KAT2B, KAT6A, KAZALD1, KBTBD13, KCND3, KCNF1, KCNG3, KCNJ3, KCNJ4, KCNJ5, KCNK5, KCNMB4, KCNQ4, KCNS2, KCNV1, KCTD11, KCTD13, KCTD5, KDM4C, KDM6B, KDM7A, KDM8, KHK, KIAA1671, KIF19, KIF1A, KIF21A, KIF26B, KISS1R, KLC3, KLF10, KLF13, KLF4, KLF5, KLF9, KLHDC8A, KLHL21, KLHL24, KLHL32, KLHL38, KLK2, KLRG2, KPNA3, KREMEN2, LACC1, LAGE3, LAMB3, LAMB4, LAMC2, LAPTM4B, LARGE1, LARP1B, LASP1, LAT, LAT2, LBH, LBX2, LDAF1, LDB3, LDHD, LECT2, LEFTY2, LFNG, LGALSL, LGI2, LGI3, LHX4, LHX8, LINGO1, LMNA, LMNTD1, LMO1, LMO3, LNPEP, LONRF1, LONRF2, LONRF3, LPIN2, LRCH3, LRFN4, LRIT3, LRP10, LRP11, LRP2BP, LRP8, LRRC1, LRRC10B, LRRC26, LRRC32, LRRC36, LRRC4, LRRC7, LRRC8D, LRRC9, LRRN3, LRRTM3, LRTM3, LSS, LUM, LUZP2, LXN, LY6K, LZTS2, M6PR, MACROD2, MAF, MAFB, MAFF, MAFK, MAGEB6, MAIP1, MAN1A1, MAN2A1, MAN2A2, MAP1LC3B, MAP2K1, MAP3K2, MAP3K3, MAP3K8, MAP7, MAPK1, MAPK3, MAPK6, MAPKAPK3, MAST2, MAT1A, MAX, MBLAC1, MCF2, MCIDAS, MCOLN1, MCOLN3, MDGA2, MEMO1, MET, MEX3B, MFSD11, MFSD12, MFSD8, MGAT4A, MICA, MICB, MIDEAS, MINDY2, MIP, MLANA, MLLT3, MMP17, MMP24, MNT, MOB3B, MORC4, MRAS, MROH1, MROH6, MRPS30, MSH4, MST1R, MT1X, MT2A, MTCL1, MTFP1, MTFR2, MTHFR, MTMR10, MTSS1, MTURN, MUC1, MXD1, MXI1, MXRA7, MYADML2, MYB, MYBL1, MYCL, MYOM2, MYRFL, N4BP3, NAAA, NAB2, NAGK, NAGPA, NAMPT, NANOS1, NAPA, NAPEPLD, NARF, NAV1, NAV3, NCAM1, NCOA2, NCOA7, NDUFB10, NEBL, NECTIN1, NEDD4L, NEFH, NEFM, NEGR1, NEK5, NEK8, NELL2, NEU1, NEURL1, NEUROG2, NFATC1, NFKB1, NIBAN3, NIM1K, NKAIN1, NKIRAS1, NKPD1, NKX1-2, NLRC5, NMRK1, NMRK2, NOA1, NOAZFP, NOCT, NOL4, NOL4L, NONO, NPC1, NPC2, NPEPPS, NPHS1, NPIPB15, NPIPB4, NPIPB5, NPL, NPPC, NPTN, NPTX2, NPY1R, NQO2, NR1D1, NR1D2, NR3C2, NR4A2, NR4A3, NRCAM, NRN1, NRP2, NRROS, NRXN3, NSMAF, NSMCE2, NTN1, NTN3, NTRK2, NUDT11, NUSAP1, NXT2, OAT, OLFML2A, OLFML2B, OLIG1, ONECUT1, ONECUT3, OPTN, OR1F1, OSBP2, OSBPL10, OSBPL11, OSBPL6, OSGIN1, OSTF1, OSTM1, OTUD7A, OXCT2, OXGR1, P2RY14, P3H2, P4HA1, PACS1, PALMD, PAMR1, PAPSS1, PARD6B, PARM1, PARP10, PARP9, PCDH1, PCDH10, PCDHB13, PCDHB2, PCGF1, PCSK1N, PCYT1A, PDE1B, PDE3A, PDE3B, PDE4A, PDGFA, PDGFB, PDGFRL, PDK3, PDP2, PDXDC1, PDXK, PEAR1, PEBP1, PEPD, PER1, PER3, PEX5, PEX5L, PFKFB2, PGAP4, PGF, PGM1, PGM5, PGRMC1, PHACTR3, PHF1, PHF24, PHLDA2, PHLDB1, PHYHIPL, PIERCE2, PIGN, PIK3AP1, PIK3C2A, PIK3C2B, PIK3CD, PIK3IP1, PIKFYVE, PIM2, PIM3, PIP4K2C, PIP5K1B, PIP5KL1, PITPNC1, PITX1, PKIB, PKN3, PKNOX1, PKP2, PLA2G4C, PLA2G7, PLAAT1, PLAAT3, PLAU, PLBD2, PLCD1, PLCG2, PLD1, PLEKHH3, PLIN2, PLIN5, PLK3, PLK5, PLSCR1, PLXDC1, PNCK, POF1B, POLH, POLR3G, POM121L2, POMZP3, POPDC3, POU4F2, PPARGC1A, PPARGC1B, PPEF1, PPFIA3, PPIL3, PPM1H, PPM1J, PPP1R15A, PPP1R27, PPP1R3B, PPP2R5A, PPP3CC, PPTC7, PRDM12, PRDM4, PRDM8, PRELP, PREX2, PRICKLE2, PRICKLE3, PROK2, PRR16, PRR19, PRR5L, PRR7, PRRT2, PRRT4, PRSS35, PRTN3, PRUNE2, PSD, PSD4, PSMB10, PSMB9, PSPH, PTBP3, PTCD1, PTDSS1, PTGES, PTGS2, PTHLH, PTK7, PTP4A3, PTPRB, PTPRF, PTPRH, PTPRM, PTPRU, PTTG1IP, PTX3, PTX4, PWWP2B, PXDC1, PYCARD, PYGM, QPCT, RAB30, RAB32, RAB3A, RAB3IL1, RAB3IP, RAB40C, RAB6A, RAB7A, RAB9B, RABGAP1L, RAD9A, RAET1E, RAET1G, RALGAPA2, RANBP9, RAPGEFL1, RAPH1, RAPSN, RARG, RASAL1, RASD2, RASGEF1B, RASGRF1, RASGRP1, RASGRP3, RASL10A, RASL11B, RASSF6, RB1CC1, RBM15, RCN3, RDH8, REEP4, RELT, REPS2, RETSAT, REXO2, RGCC, RGMB, RGS16, RGS2, RGS20, RGS4, RGS6, RGS7, RGS9BP, RHEB, RHOBTB3, RHOQ, RILP, RIMS2, RIOK3, RIPK4, RIPPLY2, RIT1, RITA1, RNASEK, RND3, RNF125, RNF13, RNF14, RNF148, RNF149, RNF151, RNF152, RNF168, RNF19B, RNF223, RNF24, RNF43, RO60, ROPN1L, RPA4, RPL3L, RPP25, RPRM, RPS6KA4, RRAGC, RRAGD, RTEL1, RTL10, RTN4R, RUBCN, RUFY4, RUNDC3B, RXRG, S100A13, S100A2, S1PR2, SAGE1, SAMD15, SAMD4A, SAMD5, SAP30, SASH1, SAT1, SATB2, SCARB1, SCARF1, SCD, SCG3, SCGB1D2, SCHIP1, SCIN, SCN3B, SCPEP1, SCRG1, SCRT2, SCUBE2, SEC14L5, SEC31A, SECTM1, SELPLG, SEMA3A, SEMA5B, SEMA6A, SEMA6D, SEMA7A, SEPTIN3, SEPTIN6, SEPTIN9, SERAC1, SERGEF, SERINC2, SERINC5, SERPINB1, SERPINB6, SERPIND1, SERTAD1, SERTAD2, SETD7, SETDB2, SEZ6, SFMBT1, SFN, SFT2D2, SFTPC, SFXN3, SGTB, SH2B2, SH2D5, SH3KBP1, SH3RF2, SHC3, SHH, SHISA7, SHPK, SIAH2, SIDT1, SIRT2, SLC10A3, SLC12A2, SLC12A3, SLC12A6, SLC15A4, SLC16A10, SLC16A11, SLC16A13, SLC16A2, SLC16A6, SLC16A7, SLC17A5, SLC17A7, SLC19A2, SLC1A2, SLC20A1, SLC22A1, SLC22A4, SLC22A5, SLC23A3, SLC25A16, SLC25A19, SLC25A25, SLC25A29, SLC25A30, SLC25A38, SLC25A48, SLC25A51, SLC26A11, SLC27A2, SLC27A4, SLC27A6, SLC30A3, SLC30A4, SLC33A1, SLC34A3, SLC35A3, SLC35B2, SLC35D2, SLC35E4, SLC35F3, SLC35F6, SLC38A6, SLC39A14, SLC3A2, SLC41A2, SLC44A3, SLC49A4, SLC4A4, SLC4A9, SLC51A, SLC5A10, SLC5A11, SLC5A6, SLC60A2, SLC61A1, SLC66A1, SLC68A1, SLC6A17, SLC6A6, SLC6A8, SLC7A5, SLC8A2, SLC9A2, SLC9A7, SLC9A9, SLC9B1, SLC9B2, SLCO4A1, SLCO4C1, SLCO5A1, SLF2, SLFN5, SLIT1, SLITRK5, SLK, SMAP1, SMAP2, SMARCA2, SMG1, SMG7, SMIM1, SMIM24, SMPD1, SNAI1, SNAI3, SNAP29, SNCB, SNTB1, SNX16, SNX22, SNX30, SOAT1, SOBP, SOCS2, SOX13, SP100, SP110, SP9, SPACDR, SPAG1, SPAG4, SPAST, SPATS2L, SPHK1, SPIRE1, SPMAP2L, SPNS1, SPP1, SPPL3, SPRED2, SPRING1, SPRY1, SPSB3, SPTBN1, SREBF1, SRGAP1, SRPX, SRRD, SS18L1, SSBP4, SSC4D, ST14, ST3GAL1, ST3GAL5, ST8SIA1, ST8SIA4, STAB1, STAMBPL1, STARD9, STAT2, STC2, STEAP1, STK17B, STK26, STOM, STOX2, STUM, STX11, STX1A, STX3, STX7, STXBP1, SUCO, SULT1C2, SULT2A1, SUN3, SURF2, SURF4, SUSD2, SUSD4, SV2B, SV2C, SVEP1, SYCP2, SYDE2, SYT14, SYT17, SYT7, SYT9, SYTL2, TAC1, TACC1, TACC2, TAF4B, TAF5, TAP1, TAP2, TAPBP, TBC1D12, TBC1D4, TBC1D8, TBX10, TBX19, TBX2, TCEAL4, TCF24, TCF7L1, TCHH, TDRD12, TEAD3, TEAD4, TEF, TENM4, TENT4A, TENT5A, TENT5B, TET1, TEX14, TEX15, TEX19, TFE3, TFPI2, TGFA, TGFB2, TGIF1, TICAM1, TIPARP, TIPRL, TJP2, TLCD1, TLCD3A, TLL1, TMEFF2, TMEM100, TMEM116, TMEM127, TMEM131L, TMEM144, TMEM150A, TMEM151A, TMEM158, TMEM170B, TMEM178B, TMEM184A, TMEM200B, TMEM268, TMEM33, TMEM38A, TMEM38B, TMEM51, TMEM70, TMEM88, TMPPE, TNFAIP2, TNFAIP3, TNFAIP8, TNFRSF10D, TNFRSF12A, TNFRSF19, TNFRSF9, TNFSF9, TNS2, TNS3, TOLLIP, TOR1AIP1, TOR3A, TOX2, TPBGL, TPRX2, TRAF5, TRAPPC6B, TRHDE, TRIB1, TRIB3, TRIM47, TRIM54, TRIM55, TRIM58, TRIM63, TRIM7, TRIM71, TRIM72, TRIM8, TRIM9, TRIP6, TRNAU1AP, TRNP1, TRPA1, TRPM7, TRPV1, TRPV2, TSC22D4, TSGA10, TSPAN12, TSPAN13, TSPAN4, TSPAN5, TTC21A, TTC39A, TTC39C, TTC6, TTYH2, TUB, TUBB2A, TUBB3, TUBB4B, TUBGCP6, TUFT1, TWIST1, TXLNA, TXLNB, TXNDC11, TXNDC5, TXNRD1, UAP1L1, UBE2D4, UBE2QL1, UBE4B, UBTD1, UCP2, UGDH, UGT3A2, ULBP2, ULK4, UNC13B, UNC13D, UPP1, UQCC5, USF2, USP36, UTF1, UTRN, VASN, VAT1, VCAN, VEGFA, VGF, VGLL2, VGLL3, VIM, VKORC1, VMA22, VPS11, VPS13A, VPS18, VPS37A, VPS53, VSIG10L, VSTM2A, WASHC2A, WASHC2C, WDR19, WDR47, WDSUB1, WDTC1, WFIKKN1, WFIKKN2, WNT11, WNT7A, WNT7B, WNT9A, WSB2, WTAP, XK, XKR9, YPEL5, ZBTB1, ZBTB2, ZC2HC1C, ZCCHC2, ZCCHC8, ZDHHC11B, ZDHHC14, ZDHHC9, ZEB2, ZFAND2B, ZFAND4, ZFP1, ZFP2, ZFP28, ZFP69B, ZFP91, ZFYVE1, ZFYVE28, ZMAT3, ZMIZ1, ZNF10, ZNF114, ZNF124, ZNF165, ZNF208, ZNF257, ZNF263, ZNF296, ZNF320, ZNF34, ZNF382, ZNF470, ZNF479, ZNF486, ZNF487, ZNF516, ZNF521, ZNF525, ZNF527, ZNF528, ZNF529, ZNF536, ZNF540, ZNF565, ZNF566, ZNF568, ZNF57, ZNF570, ZNF616, ZNF695, ZNF697, ZNF701, ZNF790, ZNF799, ZNF808, ZNF823, ZNF827, ZNF829, ZNF843, ZNF850, ZNF860, ZNF880, ZNRF2, ZSCAN22, ZSCAN30
